Gene lists read by software from the paper's tables and supplementary files (Rummagene). Names were converted to human gene symbols, whatever the organism studied; row order is not kept.

Genes (6): PTGER3, PTGER1, PTGER4, CDH2, PTGES, RRAS
Column: 41598_2020_Article_68019.nxml--Target_gene
Caption: was conducted using Nucleospin RNA plus kit (Macherey–Nagel, Düren, Germany). Between 500 ng and **1**  Primers for quantitative RT-PCRRRASCDH2Cx43EP1EP2EP3EP4PTGESCyclophilin A

Paper: PMC7341885
